Paper: PMC5919732
Source: Rummagene, which extracts columns of genes from supplementary tables. Genes are given as human symbols even where the study used another organism, and not in the table's order.

Column: 631.nxml--Human_Ortholog
Caption: listed with additional details (human orthologs, Z-scores, etc.) in Table 1, Table 2, and **Table 3**  High-confidence RNAi screen results for manganese chloride-treated cellsATP5BGHITMSLC25A44NEMP1,2SLC31A1GRIA1,2,3,4MFN2RANBP2SLC26A5UQCRFS1OPN4,3SENP1,2,3,5–CTNSSLC5A familyUNC93ASLC26A11ELOVL7TMED6MGST1FLT1TSPAN5CD63ATP6V1DATP6V1C1ATP6V1AATP6V0BATP6V1HSLC30A1
Genes (23): ATP5F1B ATP6V0B ATP6V1A ATP6V1C1 ATP6V1D ATP6V1H CD63 CTNS ELOVL7 FLT1 GHITM MFN2 MGST1 RANBP2 SLC25A44 SLC26A11 SLC26A5 SLC30A1 SLC31A1 TMED6 TSPAN5 UNC93A UQCRFS1

Column: 631.nxml--Human_Ortholog_s
Genes (17): ASNS COPA COPB2 CTNS DCAF1 DDB1 EIF3A ERCC3 GABARAP NDC1 NUP133 NUP155 NUP93 NUP98 RANBP2 SCFD1 SUPT16H
